Paper: PMC10226014
Gene lists read by software from the paper's tables and supplementary files (Rummagene). Names were converted to human gene symbols, whatever the organism studied; row order is not kept.

Column: 12985_2023_Article_2066.nxml--Variables_median_IQR
Caption: ∆871 BA.2 infected adolescents had higher CRP and lower IL-8 than adult patients (Table **4**)  Comparative analysis of inflammatory cytokines between Omicron variants ∆872 BA.2 breakthrough infected adolescents and adultsCRPIL-2IL-4IL-6IL-10TNF-αIFN-γIL-17AIL1-βIL-5IL-12P70IFN-αIL-8
Genes (7): CRP, IL10, IL17A, IL2, IL4, IL5, IL6
